Paper: PMC11426005
Gene lists read by software from the paper's tables and supplementary files (Rummagene). Names were converted to human gene symbols, whatever the organism studied; row order is not kept.

Column: 12964_2024_1793_MOESM2_ESM.docx-0-Real-Time_PCR
Genes (10): PTEN, SNAI2, TGFB2, BCL2, SDHA, GAPDH, SNAI1, HPRT1, RAD51, BBC3

Column: 12964_2024_1793_MOESM10_ESM.xlsx-FC1_5-Gene_Symbol
Genes (306): ABI3, DCLK1, RBM5, PWWP2A, SLC6A15, ASXL2, COL6A1, KLRC2, ZNF726, SH3RF1, KLHL6, CHRM3, EXT1, PALMD, EFNA1, DIXDC1, PADI2, SLC25A53, P2RY13, CA6, GRIN2D, ARNT, FOXO1, ANKRD10, NR3C1, B2M, F13A1, TGS1, NEK3, CCND2, PAK3, YBEY, TC2N, GZMB, MMP16, VSIR, SAMD8, LSP1, OSMR, ZNF264, C1QC, WDR11, RNF213, ASH2L, GBP5, PLPP1, TDRD6, PPP3CA, FGFR2, PPM1L, USP38, COL8A1, ACVRL1, HLA-DRA, PPP2R2C, NEDD4L, HPS1, MREG, OTULIN, MBNL1, BTN3A2, MAP3K7CL, JAK1, GBP1, GDE1, VKORC1L1, PBX1, HOXD4, LDLRAD3, SLAMF7, SP140L, NFE2, RAI14, DCN, USP14, SRPX2, RASL11B, NFIA, DFFA, RESF1, TMPRSS2, PMEPA1, CYBC1, CXCL12, ZNF704, NUP98, SMURF1, IFT27, RRP15, CEP72, C3, PDE4DIP, PHKB, METTL2B, MAP1B, HEG1, RCAN2, PTPRC, EPSTI1, PTPN22, ESYT2, CIITA, CTSF, PCMTD1, LYPLA1, MSI2, DDX23, SYT12, APOBEC3G, TRAF3IP3, MR1, POGZ, AQP5, SPOCK2, ROBO4, HLA-F, CD74, MOXD1, FAM3B, A2M, CAB39L, SSH2, GNAI2, TOLLIP, MTHFSD, NLRC5, SGPP1, SFRP4, MYCBP, EPB41L1, JADE3, COL5A1, NPM1, CDS1, GAL, ALDH3A2, INCENP, ERBB3, S100A7, SOX4, DENND4C, SIM2, TBC1D9B, CYP1B1, PRRX1, POLR1F, AKAP13, PTCRA, ALOX5AP, SSBP2, CCDC6, TCFL5, LGI2, PCDHGA4, TEP1, ZIC1, EFNA4, AMD1, CDH1, NFKBIZ, AIF1L, RUNX1, SLC28A3, UBE3A, RAB2A, PHLDB2, CYYR1, TBX5, ANKFY1, DLD, PPP1R10, RPL10A, PTGR3, GALNT16, DSG3, GABPB2, CFLAR, CD2, HLA-DOB, TPD52, MTHFD1L, PEG3, SYNPO2, OXA1L, NGLY1, TDRD9, GPRC5A, PFKFB3, PUS7, TMEM68, GFRA1, RBM27, BLMH, FERMT2, SNPH, POPDC1, NUDCD1, DYNLT3, SLC1A3, TMEM108, PLK2, PTX3, APC, SYK, IRAG1, DKK3, PRKAR2B, SRCIN1, SMARCA1, GAS7, LRRC28, TESMIN, FMN2, CD3E, C1S, ANKRD44, MAF, CAV2, LGMN, PRKAR2A, PLPP3, TGFB2, LCP1, AQP1, KIF18B, PTPRJ, VIT, MYC, CXCL13, GIMAP8, CCDC9B, CBR3, CDC73, MT1H, PSPC1, XAF1, RASSF4, FYB1, MRPS25, GRB14, LRRFIP1, PRDM1, FGF1, ELAVL2, SERPING1, RHOH, CLDN8, PCTP, CSF2RB, SLAMF8, CDK6, KLHDC7B, CAPS, SORBS2, KANK1, SEMA3C, LRP6, SNX20, DLX5, EMSY, SIGLEC1, LCP2, GLA, NKD2, HDIP1, DUSP5, MFAP3L, NDUFAF6, CELF2, RBM47, TSC22D3, HSBP1, SNCAIP, PARP14, ADAMTS2, SHROOM3, KHDRBS1, COL1A1, VGF, KRT5, COL13A1, RMC1, TRIO, SLC20A1, NLN, PIAS3, ZBTB10, CA8, SCML1, CNTN1, TEAD1, RAD50, PLIN1, KLRG2, PDE4A, PIK3CD, NCF4, SSPN, WASF3, C6orf141, AGO4, GSTO2, HYAL2, PRELID3B, NHS, NAPEPLD
